Paper: PMC11201572
Source: Rummagene, which extracts columns of genes from supplementary tables. Genes are given as human symbols even where the study used another organism, and not in the table's order.

Column: biomolecules-14-00627.nxml-Table_1-Unnamed_3
Genes (6): C6 TWF1 DIO2 PLEKHM1 C2 ACKR2
